Paper: PMC9532240
Source: Rummagene, which extracts columns of genes from supplementary tables. Genes are given as human symbols even where the study used another organism, and not in the table's order.

Column: 41409_2022_Article_1738.nxml--Gene
Caption: in the literature, including two SNPs identified in GWAS of pain in non-cancer populations (rs**2**)  Selected SNPs and corresponding assay informationOPRM1OPRD1LINC00664TRPV1CCT5, FAM173BABCB1COMT
Genes (5): ABCB1, COMT, OPRD1, OPRM1, TRPV1
